Paper: PMC11635083
Gene lists read by software from the paper's tables and supplementary files (Rummagene). Names were converted to human gene symbols, whatever the organism studied; row order is not kept.

Column: 18_2024_5493_MOESM7_ESM.xlsx-Table_S1-Table_S1_Primers_used_in_this_study
Genes (19): FOXK1, FOXO4, PTCH1, DPPA2, MYH6, MYH7, JPH4, UTF1, NANOG, SOX2, VIM, GAPDH, TEK, HEY2, SDR42E1, TXNRD2, GBX2, TNNT2, POU5F1
